Source: Rummagene, which extracts columns of genes from supplementary tables. Genes are given as human symbols even where the study used another organism, and not in the table's order.

Genes (565): A2ML1, AARS1, ABCA12, ACAA2, ACLY, ACP3, ACP7, ACTN1, ACTN4, ACTR2, AEBP1, AGAP1, AGAP3, AGFG1, AHNAK, AIFM1, AKAP13, ALB, ALDH18A1, ALDH1A3, ALDOA, ALOX12B, ALYREF, ANXA1, ANXA3, AP2M1, API5, ARCN1, ARF5, ARG1, ARGLU1, ARHGDIA, ARHGEF18, ARHGEF2, ARIH1, ARPC1A, ASAH1, ASPRV1, ATIC, ATP12A, ATP1B1, ATP2A2, ATP5F1A, ATP5F1B, ATP5F1C, ATP6V0C, ATP6V1A, AZGP1, BCKDK, BLMH, BOC, BPIFA1, BRIX1, BUB3, C1QBP, C1orf35, CALML3, CALML5, CALR, CALU, CANX, CAP1, CAPN1, CAPZA1, CAPZB, CASP14, CAT, CBFB, CCAR2, CCDC54, CCT2, CCT5, CCT6A, CCT7, CD9, CDC73, CDSN, CFL1, CKAP4, CKB, CKMT1A, CLECL1, CLIP2, CLTC, CNDP2, CNFN, COPB1, COPB2, CORO1C, CRABP1, CRABP2, CRCT1, CRYAB, CSDE1, CST6, CSTA, CSTB, CSTF1, CSTF2T, CSTF3, CTSA, CTSB, CTSC, CTSD, CTSH, CTSV, CTTN, CTTNBP2, CUL1, DARS1, DAZAP1, DBN1, DCD, DCX, DDOST, DDX21, DDX39A, DDX39B, DECR1, DHCR7, DHRS1, DHRS9, DLD, DLST, DNASE1L2, DPYSL2, DPYSL3, DSC1, DSC3, DSG1, DSP, DYNC1H1, DYNC1I2, EBP, EEA1, EEF1G, EEF2, EFTUD2, EIF3A, EIF3G, EIF3H, EIF3K, EIF5A, EIF6, ENO1, ENO3, EPPK1, EPRS1, EPS15L1, ERCC3, ERO1A, ETF1, EZR, FABP5, FAM120A, FAM90A12, FARP1, FBL, FBXO11, FCHSD1, FLG2, FLNA, FLNB, FLNC, FMR1, FN1, FOXP2, FSCN1, FXR1, FXR2, FZD8, G3BP1, GAN, GAPDH, GBA1, GBP1, GDPD3, GFAP, GGCT, GLUL, GM2A, GNAI3, GOLGA2, GOT1, GOT2, GPI, GPRIN3, GRIPAP1, GSDMA, GSN, GSTP1, GYG1, GYS1, H1-0, H1-10, H1-2, H4C1, HCFC1, HDGF, HEPHL1, HNRNPA0, HNRNPA1, HNRNPA2B1, HNRNPA3, HNRNPD, HNRNPF, HNRNPH1, HNRNPH2, HNRNPK, HNRNPL, HNRNPM, HNRNPU, HPGD, HPX, HRNR, HSD17B10, HSD17B4, HSP90AA1, HSP90AB1, HSP90B1, HSPA5, HSPA8, HSPA9, HSPB1, HSPD1, HSPE1, IDE, IL36RN, IMPA2, INA, INTS2, IQGAP1, IVL, JUP, KHSRP, KIF23, KIF2A, KLK10, KLK6, KLK7, KPLCE, KPRP, KRT1, KRT10, KRT14, KRT15, KRT16, KRT17, KRT19, KRT2, KRT23, KRT3, KRT4, KRT5, KRT6A, KRT6B, KRT72, KRT77, KRT78, KRT79, KRT8, KRT80, KRT9, KTN1, LAMP1, LAMTOR4, LCN2, LDHA, LGALS7, LIN7C, LMNA, LSM12, LSM14A, LSM8, LTF, LYPLA1, LYZ, MAP1B, MAP2K3, MAPRE1, MATR3, MB21D2, MCM2, MCM3, MCM6, MCM7, MDH2, MDK, MRE11, MSN, MTHFD1, MTMR10, MYH10, MYH14, MYH9, MYO10, MYO1C, MYO5A, NACC1, NAP1L4, NAT10, NBN, NCCRP1, NDRG2, NDUFS1, NEFM, NES, NEUROG3, NIP7, NOL10, NOP56, NPM1, NTAQ1, NUCLEOLIN, OXCT1, P4HA1, P4HB, PABPC1, PACSIN2, PAFAH1B1, PAK2, PARP1, PCBP1, PCBP2, PCDHGC3, PDHB, PFAS, PFN1, PHB1, PHB2, PI3, PIP, PKM, PKP1, PLBD1, PLD3, PLEC, PLP2, PNP, POF1B, POLR3D, PON1, POR, PPCS, PPIA, PRDX1, PRDX2, PREP, PRH1, PRKAR1A, PRPF19, PRPF31, PRPF4, PRSS8, PSAPL1, PSIP1, PSMA2, PSMA3, PSMA4, PSMA5, PSMA6, PSMB1, PSMB3, PSMB4, PSMB5, PSMB6, PSMC4, PSMD11, PSMD7, PTBP1, PTMA, PTN, RAB35, RAB5C, RAB7A, RABEP1, RABGEF1, RACK1, RAD50, RAN, RAP1GAP, RBM14, RBM3, RBM39, RCC2, RDH12, RDX, RERE, RHCG, RNASE7, RNH1, RP9, RPL10A, RPL12, RPL14, RPL15, RPL17, RPL18A, RPL21, RPL22, RPL23A, RPL27, RPL3, RPL30, RPL31, RPL34, RPL35A, RPL37A, RPL6, RPL7A, RPL8, RPL9, RPN1, RPN2, RPS11, RPS12, RPS14, RPS15, RPS15A, RPS16, RPS17, RPS18, RPS19, RPS2, RPS20, RPS23, RPS25, RPS3, RPS3A, RPS5, RPS7, RPS8, RPSA, RRAS, RRAS2, RTN4, RUNX2, RUVBL1, RUVBL2, S100A11, S100A14, S100A16, S100A2, S100A8, S100A9, S100P, SBSN, SDR9C7, SEC23B, SERPINA12, SERPINA3, SERPINA9, SERPINB1, SERPINB12, SERPINB13, SERPINB3, SERPINB4, SERPINB6, SERPINB7, SERPINC1, SF3A1, SF3B1, SF3B3, SF3B4, SFN, SFPQ, SFSWAP, SHMT2, SKP1, SLC25A3, SLC25A5, SLC25A6, SLC6A14, SMARCA4, SMC3, SMCHD1, SMPD3, SMU1, SND1, SNRNP200, SNRPA, SNRPD2, SOD2, SPECC1, SPECC1L, SPRR1A, SPRR1B, SPRR2A, SPRR2E, SPRR2F, SPRR4, SQSTM1, SRRM1, SRRT, SSR4, STT3A, SULT2B1, SYPL1, TALDO1, TBC1D10C, TCERG1, TGM1, TGM3, THOC1, THUMPD1, TLN1, TM9SF3, TMED10, TMED7, TMED9, TMEM43, TP53, TPI1, TPM1, TPM3, TPM4, TPT1, TRAF4, TRIM11, TRIM28, TST, TUBA1B, TUBA4A, TUBB, TUBB2A, TUBB2B, TUBB3, TUFM, TXN, TXNDC5, TXNL4A, TYMP, U2AF1, U2AF2, U2SURP, UBA1, UQCRC1, USP54, USP6, UTRN, VCL, VCP, VDAC1, VDAC2, VDAC3, VGF, VIM, VPS54, WDR1, WDR5, XPO1, XRCC5, XRN2, YBX1, YBX3, YOD1, YWHAB, YWHAE, YWHAG, YWHAQ, YWHAZ, ZCCHC17, ZEB2, ZNF26, ZNF608
Column: mmc3.xlsx-proteinGroups-Gene_names

Paper: PMC13426208
